Paper: PMC5915386 (part 1 of 2)
Gene lists read by software from the paper's tables and supplementary files (Rummagene). Names were converted to human gene symbols, whatever the organism studied; row order is not kept.

Column: 41467_2018_3910_MOESM6_ESM.xlsx-gwas_protective-gene_name
Caption: diseases, and autoimmune diseases (Supplementary Data 2)24. We then performed association analyses between the **3**  Supplementary Data 3
Genes (5): GSDMB, IFIH1, IL33, LPL, VKORC1

Column: 41467_2018_3910_MOESM6_ESM.xlsx-gwas_risk-gene_name
Caption: diseases, and autoimmune diseases (Supplementary Data 2)24. We then performed association analyses between the **3**  Supplementary Data 3
Genes (12): ANKDD1B, BRCA2, CYP3A5, ENPEP, FANCM, FLG, FUT2, HEATR6, IRF5, NOL3, PALB2, TSHR

Column: 41467_2018_3910_MOESM6_ESM.xlsx-missense-gene_name
Caption: diseases, and autoimmune diseases (Supplementary Data 2)24. We then performed association analyses between the **3**  Supplementary Data 3
Genes (8): ANKDD1B, ENPEP, FUT2, GSDMB, IFIH1, LPL, PALB2, TSHR

Column: 41467_2018_3910_MOESM6_ESM.xlsx-imputed-gene_name
Caption: diseases, and autoimmune diseases (Supplementary Data 2)24. We then performed association analyses between the **3**  Supplementary Data 3
Genes (5): D2HGDH, HSD17B2, MAPT, MYOC, RPL3L

Column: 41467_2018_3910_MOESM6_ESM.xlsx-phewas-gene_name
Caption: diseases, and autoimmune diseases (Supplementary Data 2)24. We then performed association analyses between the **3**  Supplementary Data 3
Genes (21): ANKDD1B, BRCA2, CARD9, CYP3A5, ENPEP, FANCM, FLG, FUT2, GSDMB, HEATR6, IFIH1, IL33, IRF5, LPA, LPL, NOL3, PALB2, RNF186, SCN9A, TSHR, VKORC1

Column: 41467_2018_3910_MOESM6_ESM.xlsx-all_phewas-gene_id
Caption: diseases, and autoimmune diseases (Supplementary Data 2)24. We then performed association analyses between the **3**  Supplementary Data 3
Genes (2166): A2ML1, AAAS, AAGAB, AAMDC, ABCA10, ABCA13, ABCA3, ABCA7, ABCA8, ABCA9, ABCB5, ABCB6, ABCC11, ABCC12, ABCC2, ABCC3, ABCC6, ABCC9, ABCG2, ABCG8, ABHD12B, ABHD18, ABHD4, ABITRAM, ABTB1, ACACB, ACAD10, ACAD11, ACADSB, ACBD5, ACCSL, ACKR1, ACKR2, ACOT11, ACOT12, ACOT13, ACOT4, ACOT6, ACOT8, ACOX2, ACOXL, ACSL6, ACSM1, ACSM3, ACSM4, ACYP2, ADAM18, ADAM2, ADAM20, ADAM33, ADAMTS1, ADAMTSL4, ADCK2, ADCY10, ADCY4, ADGRD2, ADGRE1, ADGRE2, ADGRE3, ADGRF3, ADGRF4, ADGRG1, ADGRG7, ADHFE1, ADORA2B, ADPRH, ADTRP, AFG3L2, AFMID, AFP, AGBL2, AGBL3, AGK, AGL, AGMO, AGR3, AIFM3, AIRIM, AK8, AKAP13, AKAP3, AKNA, AKNAD1, AKR1A1, AKR1C2, AKR1D1, AKR1E2, ALAD, ALDH1B1, ALDH1L1, ALDH1L2, ALDH3A1, ALDH3A2, ALDH5A1, ALG12, ALKBH1, ALKBH3, ALLC, ALOX15, ALOX15B, ALPK1, ALPK3, ALS2CL, AMBN, AMER2, AMPD1, AMZ1, AMZ2, ANGEL1, ANGEL2, ANGPTL6, ANGPTL7, ANKAR, ANKDD1B, ANKK1, ANKLE2, ANKMY1, ANKRD26, ANKRD30A, ANKRD35, ANKRD36, ANKRD42, ANKRD46, ANKRD55, ANKRD60, ANLN, ANO10, ANO2, ANO5, ANO6, ANO7, ANP32E, ANXA7, AOAH, AOC1, AOC2, AP4E1, AP5Z1, APEX1, APOA5, APOB, APOL3, APTX, AQP2, ARGFX, ARHGAP10, ARHGAP11A, ARHGAP24, ARHGAP9, ARHGEF26, ARHGEF38, ARHGEF39, ARL11, ARMC2, ARMC6, ARMH4, ARMS2, ARSG, ARSJ, ARV1, ASB13, ASB15, ASB6, ASB8, ASCC1, ASH1L, ASIC3, ASL, ASPG, ASPM, ASPSCR1, ASS1, ASTE1, ATG4C, ATG7, ATIC, ATP10D, ATP11A, ATP11B, ATP13A2, ATP13A5, ATP1A4, ATP6V0E2, ATP6V1G3, ATP7B, ATP8B3, ATP8B4, AUNIP, AURKB, AURKC, AVPI1, AZU1, B3GALNT2, B3GNT6, B4GALNT2, B4GALNT3, BAG5, BBC3, BBOF1, BBS10, BBS2, BBS4, BCAP29, BCAR1, BCAS1, BCAS4, BCHE, BCS1L, BDKRB1, BDNF, BEGAIN, BEST2, BEST4, BFSP1, BHMT2, BICDL2, BID, BIRC5, BIRC6, BLM, BMAL2, BMP1, BNIP1, BORA, BRCA2, BSCL2, BTNL8, BTNL9, BUB1B, C10orf53, C11orf21, C11orf65, C12orf56, C16orf96, C17orf107, C19orf25, C19orf44, C1orf105, C1orf141, C1orf185, C1orf53, C20orf202, C20orf96, C22orf23, C22orf31, C22orf39, C2CD3, C3AR1, C3orf18, C3orf52, C4orf33, C5orf52, C6orf132, C6orf52, C6orf58, C7, C8B, C8orf34, C8orf74, C9, C9orf152, C9orf43, C9orf85, CA1, CA12, CA14, CABLES1, CABP2, CABP4, CAGE1, CALCOCO1, CALHM1, CALHM2, CALHM6, CALML4, CANT1, CAPN12, CAPN14, CAPN8, CAPN9, CAPNS1, CARD16, CARD6, CARD8, CARD9, CARHSP1, CARMIL3, CARS2, CASC3, CASP10, CASP4, CASP5, CASQ1, CATSPER4, CATSPERG, CATSPERT, CBR3, CC2D2A, CCBE1, CCDC125, CCDC127, CCDC14, CCDC141, CCDC149, CCDC150, CCDC154, CCDC158, CCDC17, CCDC170, CCDC171, CCDC183, CCDC191, CCDC198, CCDC27, CCDC28A, CCDC30, CCDC32, CCDC38, CCDC40, CCDC57, CCDC63, CCDC66, CCDC7, CCDC70, CCDC81, CCDC87, CCDC9, CCDC97, CCER1, CCL26, CCNL2, CCR5, CCRL2, CCS, CCT6B, CCT8L2, CD109, CD163L1, CD180, CD1E, CD200R1L, CD207, CD244, CD247, CD300LB, CD33, CD36, CD38, CD5L, CD84, CDC20B, CDC42BPA, CDC42EP1, CDH15, CDH2, CDK11A, CDK12, CDK15, CDK3, CDKL1, CDKL3, CEACAM21, CEACAM7, CEACAM8, CENPF, CENPM, CENPQ, CEP120, CEP128, CEP152, CEP164, CEP250, CEP290, CEP295, CEP78, CEP95, CES1, CES3, CES5A, CFAP100, CFAP119, CFAP126, CFAP141, CFAP144, CFAP206, CFAP210, CFAP251, CFAP263, CFAP43, CFAP46, CFAP58, CFAP61, CFAP68, CFAP74, CFAP97, CFHR2, CFHR3, CFL1, CFLAR, CFTR, CGN, CHAC2, CHCT1, CHD1L, CHD9, CHDH, CHIA, CHID1, CHLSN, CHPF, CHPF2, CHRNA3, CHRNA6, CHRNB4, CHRND, CHRNE, CHRNG, CHTF18, CIB3, CILP, CIMAP2, CIMIP1, CIMIP2A, CIMIP2B, CIMIP2C, CIMIP4, CIROZ, CLBA1, CLCA2, CLCA4, CLCN1, CLCNKA, CLCNKB, CLDN20, CLEC2A, CLEC4E, CLEC4M, CLEC7A, CLHC1, CLINT1, CLIP1, CLMB, CLN5, CLPB, CLUL1, CLYBL, CMYA5, CNBD2, CNGA1, CNGA4, CNGB3, CNKSR1, CNMD, CNR2, COL15A1, COL16A1, COL22A1, COL4A3, COL4A4, COL6A5, COL6A6, COL7A1, COMMD3, COPZ1, COQ9, CORO7, COX6B2, COX8C, COXFA4L2, CP, CPA4, CPA6, CPB1, CPED1, CPNE1, CPSF4L, CPVL, CPZ, CR2, CRACR2B, CREG2, CRISP3, CROT, CRYBA2, CRYBG1, CRYBG2, CRYGN, CSKMT, CSNK1G1, CSPP1, CST3, CST8, CST9L, CSTB, CTC1, CTNNBIP1, CTRL, CTSE, CTU2, CUBN, CUTC, CWH43, CXCL8, CXCR1, CYB561D2, CYLC2, CYP1A1, CYP27A1, CYP2C18, CYP2F1, CYP2R1, CYP2W1, CYP3A5, CYP4B1, CYP4F3, CYP7A1, CYYR1, DACT2, DAND5, DAP, DAPL1, DBH, DBN1, DCDC1, DCDC2B, DCHS2, DCLRE1A, DCST1, DCST2, DCSTAMP, DCT, DCTN6, DDC, DDTL, DDX20, DDX31, DDX41, DDX55, DDX59, DDX60, DDX60L, DECR1, DEFB112, DEFB126, DEFB128, DELE1, DENND2D, DENND4C, DERL2, DESI1, DGAT2, DGKE, DGLUCY, DHDH, DHRS2, DHRS7B, DHX57, DHX58, DIAPH3, DIO1, DIS3, DISP3, DIXDC1, DLEC1, DMAC1, DMAC2L, DMBT1, DNA2, DNAAF1, DNAAF4, DNAH10, DNAH11, DNAH14, DNAH17, DNAH2, DNAH3, DNAH7, DNAH8, DNAI1, DNAI4, DNAI7, DNAJA4, DNAJB7, DNAJC21, DNAJC28, DNAJC5B, DNAL4, DNASE2B, DNHD1, DNMT3L, DOC2A, DOCK2, DOK3, DOLK, DPP4, DPRX, DPY19L4, DPYD, DQX1, DRAM2, DRAP1, DRC1, DRC12, DSC2, DSC3, DSG4, DST, DSTYK, DTNBP1, DTX2, DUOX1, DUOX2, DUSP18, DUSP22, DYDC2, DYNC2LI1, DYNLT2, DYNLT5, DYRK3, DYSF, DYTN, DZIP1L, DZIP3, EAF2, EAPP, ECD, ECHDC2, ECI1, ECRG4, ECT2, ECT2L, EDN2, EEF2K, EEFSEC, EFCAB12, EFCAB13, EFCAB5, EFCAB6, EFS, EGFL7, EHBP1L1, EHHADH, EIF2B1, ELOA2, EMB, EMC1, EMC10, EMC9, ENDOG, ENDOU, ENDOV, ENO3, ENOSF1, ENPEP, ENPP3, ENPP5, ENTPD4, ENTPD7, ENTPD8, ENTREP3, EPB41L4A, EPCAM, EPDR1, EPHA1, EPHA10, EPN3, EPOR, EPSTI1, EPX, EQTN, ERCC3, ERCC6, ERGIC1, ERICH3, ERMAP, ERMP1, ERN2, ERV3-1, ESD, ESPL1, ESYT3, ETFBKMT, ETV2, EVPL, EXD3, EXO1, EXO5, EXOC6B, EXOSC9, EXTL1, EYS, F11, FAABTP, FABP4, FADS1, FAH, FAM13A, FAM151A, FAM161A, FAM186B, FAM187B, FAM216A, FAM216B, FAM221A, FAM227B, FAN1, FANCA, FANCC, FANCF, FANCL, FANCM, FANK1, FASTKD1, FASTKD3, FBXL6, FBXO11, FBXO40, FBXW10, FBXW10B, FBXW2, FBXW8, FCGR1A, FCRL1, FCRL4, FCRL6, FETUB, FGF11, FGFBP1, FHAD1, FIBCD1, FIG4, FIGNL1, FIRRM, FITM1, FKBP7, FLG, FLG2, FMO2, FMO3, FMO4, FN3KRP, FNDC7, FOCAD, FOLR3, FOXL2NB, FOXP2, FOXRED1, FRMPD2, FSCN3, FSD2, FUCA2, FUT2, FUT6, FYRD1, G6PC1, GAA, GAB4, GABRA6, GADD45GIP1, GAL3ST2, GALNT14, GALNT8, GANC, GARIN1A, GARIN4, GARIN6, GATD3, GBGT1, GBP4, GBP5, GBP7, GCA, GCK, GCKR, GCNT1, GCNT3, GCSAML, GDA, GDF1, GDF11, GDF9, GDPD3, GEM, GFPT2, GGA2, GGN, GHRHR, GHSR, GIMAP2, GIMAP6, GIPC2, GJA10, GJB2, GJB4, GJB7, GJE1, GLE1, GLIPR2, GLIS1, GLMN, GLT6D1, GLYATL1, GMIP, GMPR, GNAS, GNAT3, GNLY, GNPTAB, GNRH2, GOSR2, GPATCH2L, GPD2, GPLD1, GPR108, GPR135, GPR142, GPR148, GPR151, GPR156, GPR162, GPR31, GPR35, GPR68, GPR87, GPRC5A, GPRC5C, GPRC5D, GPRC6A, GPRIN1, GPSM2, GPT, GPX3, GRAMD1A, GRAMD1C, GRAMD2B, GREB1, GRIN2C, GRM3, GRM6, GRP, GSC2, GSDMB, GSTA5, GSTM4, GTF2F1, GUCA1B, GUCA1C, GYPB, GYS2, GZF1, H3-4, H6PD, HABP2, HACD1, HACL1, HACL2, HAL, HAP1, HARBI1, HAS1, HAUS3, HCAR3, HDHD5, HEATR4, HEATR6, HEMK1, HEPACAM2, HHIPL2, HHLA2, HNF1A, HORMAD2, HOXC6, HOXD12, HPGD, HPR, HPS4, HPSE, HPX, HRNR, HS1BP3, HSD17B13, HSD17B2, HSPA9, HTR3D, HTR3E, HTRA4, HUS1, HYAL4, HYDIN, HYI, ICA1L, ICAM4, ICE2, IDI2, IDO2, IDUA, IFI27L1, IFI30, IFI35, IFIH1, IFIT1, IFITM5, IFNA5, IFNE, IFNK, IFT140, IFT172, IGDCC3, IGFBP6, IGFN1, IGSF10, IGSF5, IGSF8, IL11RA, IL12RB2, IL17B, IL17RA, IL17RB, IL17RC, IL20, IL33, IL34, IL36B, IL37, INCA1, INHBE, INKA2, INPP5B, INPP5D, INSC, INTS9, IPO5, IQCB1, IQCC, IQCE, IQCN, IQGAP3, IRAK3, IRF3, IRF5, IRX6, ITGA1, ITGA10, ITGA7, ITGAD, ITGB2, ITIH2, ITIH4, IZUMO1R, JAML, JMJD4, KATNA1, KATNIP, KBTBD12, KBTBD3, KBTBD4, KCNE2, KCNG4, KCNH2, KCNH6, KCNJ1, KCNJ16, KCNK18, KCNN1, KCNRG, KCNS3, KCNU1, KCTD19, KEL, KIAA0408, KIAA0586, KIAA0753, KIAA0825, KIAA1614, KIAA1755, KIF16B, KIF19, KIF20B, KIF24, KIF4B, KIF6, KLC3, KLF1, KLF17, KLHDC1, KLHDC4, KLHL17, KLHL35, KLHL38, KLK10, KLK12, KLK6, KLKB1, KMT2E, KNG1, KNSTRN, KNTC1, KPTN, KRT24, KRT26, KRT31, KRT36, KRT39, KRT75, KRT76, KRT77, KRTAP1-1, KRTAP19-6, KRTAP21-2, KRTAP24-1, KRTAP27-1, KRTAP4-7, KRTAP5-1, KRTCAP3, KTI12, KYAT3, L3MBTL1, LAIR1, LAIR2, LAMA1, LAMB3, LAMC2, LARS1, LCE5A, LCMT1, LCN12, LDHAL6A, LEKR1, LGI4, LIG4, LILRA2, LILRB4, LIMS1, LIPC, LIPF, LIPK, LIPT1, LLPH, LMBR1, LMBRD1, LMNTD1, LMO7, LNX1, LOXL4, LPA, LPIN3, LPL, LPO, LRCH3, LRIG1, LRIT1, LRMDA, LRPAP1, LRR1, LRRC14B, LRRC34, LRRC39, LRRC43, LRRC51, LRRC69, LRRC74A, LRRC75B, LRRIQ1, LRRK2, LRRN4, LRTM1, LSMEM2, LSR, LTBP2, LTV1, LURAP1L, LXN, LY6K, LYG1, LYG2, LYLDT1, LYNX1, LYPD3, LYRM1, LYRM2, LYSMD1, M1AP, MAB21L3, MAD1L1, MADCAM1, MADD, MAF1, MAGI1, MAJIN, MAMDC4, MAN2A2, MAN2B1, MAN2C1, MAP3K19, MAPK15, MARCHF10, MARCO, MARK2, MARVELD2, MASP1, MATN2, MATN4, MBIP, MBOAT1, MCCC1, MCEE, MCM4, MCMDC2, MCTP2, MDP1, ME1, MEAK7, MED16, MED31, MELTF, MEP1B, METTL17, METTL21A, METTL4, MFRP, MFSD11, MGAT4C, MGST2, MIB2, MICAL1, MICU2, MICU3, MINDY1, MINDY4, MIPEP, MLIP, MLKL, MLPH, MMAA, MMAB, MME, MMEL1, MMP1, MMP21, MMP27, MMP8, MMRN2, MOB3C, MOGAT1, MOK, MOSMO, MPL, MPO, MPPE1, MPRIP, MPZL2, MRI1, MRNIP, MRO, MROH2B, MROH7, MROH8, MRPL15, MRPL39, MRPL43, MRPL52, MRPS18A, MRRF, MRTFB, MS4A12, MS4A2, MS4A6A, MSLN, MSR1, MSRB1, MSS51, MST1, MST1R, MTERF1, MTFR1L, MTG2, MTHFD1, MTHFD1L, MTHFR, MTMR11, MTNAP1, MTRF1, MTRFR, MTRR, MTURN, MUC16, MUC17, MUC4, MUC6, MUC7, MVP, MXRA7, MYBBP1A, MYBPC3, MYBPHL, MYCT1, MYEF2, MYH7B, MYLK4, MYO15A, MYO18A, MYO18B, MYO1A, MYO1F, MYO3A, MYO5A, MYO5B, MYO7B, MYOF, MYOM2, MYOM3, MZB1, NAA11, NAALADL2, NACA, NAGA, NAT1, NAT10, NBAS, NBPF3, NCAPD2, NCAPH2, NDUFA13, NDUFA5, NDUFA6, NDUFAF5, NDUFB7, NDUFS3, NDUFV2, NDUFV3, NEDD4, NEIL1, NEK2, NEK4, NEK7, NEK8, NEK9, NEURL2, NF2, NFKB2, NGLY1, NHSL1, NIBAN1, NIF3L1, NIFK, NIPSNAP3A, NIPSNAP3B, NISCH, NKD2, NKIRAS1, NKX2-5, NLN, NLRP12, NLRP13, NLRP2, NLRP4, NLRP5, NLRP6, NME3, NME7, NME8, NMI, NMRK2, NOBOX, NOC3L, NOD1, NOL3, NOLC1, NOP53, NOXO1, NPAP1, NPC2, NPHP3, NPHS1, NPL, NPSR1, NREP, NRIP2, NSUN4, NT5C, NT5E, NTHL1, NUBP1, NUDT1, NUDT16, NUDT16L1, NUDT17, NUDT22, NUDT7, NUF2, NUMBL, NUTM1, NVL, OARD1, OAS1, OAS3, OBSCN, OBSL1, OCM, ODAD2, ODAPH, ODF2L, OGFOD2, OLFML1, OOEP, OOSP2, OPN4, OPRK1, OPRM1, OR10Q1, OR10R2, OR10T2, OR11H4, OR13A1, OR13C4, OR13C8, OR14K1, OR1F1, OR1M1, OR1N2, OR2B11, OR2D3, OR2T2, OR2T4, OR2W3, OR3A1, OR4D10, OR4D6, OR4D9, OR4F15, OR4K1, OR4M2B, OR51E1, OR51G2, OR51I1, OR51I2, OR52A1, OR52B4, OR52I2, OR52L1, OR52M1, OR52N4, OR56B1, OR5AP2, OR5AU1, OR5B12, OR5M1, OR5M11, OR6C1, OR6C70, OR6C74, OR6C76, OR7G3, OR8G1, OR8I2, OR8K5, OR9A4, OR9K2, OTOL1, OVCH1, OVCH2, OXA1L, P2RX2, P2RX5, P2RX7, P3H2, P4HA2, P4HA3, PABPC1L, PACC1, PADI1, PADI2, PAH, PAK4, PALB2, PAM, PANX2, PAPLN, PAPSS1, PARD3B, PARP3, PARPBP, PARVG, PASK, PBOV1, PBXIP1, PCDH15, PCDHA3, PCDHAC1, PCDHB13, PCDHGA5, PCDHGA9, PCDHGB3, PCK2, PDCD1LG2, PDE11A, PDE1C, PDE3B, PDE4DIP, PDE6B, PDE6G, PDIA2, PDZD9, PER3, PEX1, PEX11G, PEX12, PFKL, PGBD2, PGGHG, PGK2, PGLYRP4, PGPEP1L, PHKB, PHTF2, PHYHD1, PHYKPL, PI16, PIERCE1, PIGG, PIGM, PIGT, PIK3AP1, PIK3C2G, PITRM1, PIWIL3, PJVK, PKD1L1, PKD1L2, PKD2L1, PKHD1, PKHD1L1, PKP2, PLA2G2C, PLA2G2E, PLA2G3, PLA2G4C, PLA2G4D, PLA2G4F, PLA2G6, PLA2R1, PLAAT1, PLAU, PLBD1, PLCD4, PLCE1, PLD2, PLD4, PLEKHA1, PLEKHA4, PLEKHG4, PLEKHG4B, PLEKHH1, PLEKHH3, PLIN5, PLS1, PNKD, PNKP, PNLIPRP1, PNLIPRP3, PNPLA6, PNPLA7, POFUT3, POLE2, POLM, POLQ, POLR3C, POLR3D, POMC, POMGNT1, POMT1, POMZP3, PON2, POP1, POU2AF2, POU6F1, PPA1, PPEF2, PPID, PPIG, PPM1H, PPP1R12A, PPP1R15A, PPP1R3A, PPP1R42, PPP6R3, PPT1, PPWD1, PRB3, PRB4, PRDM15, PRIMPOL, PRKG1, PRMT7, PRODH2, PROM1, PROSER3, PRPH, PRPS1L1, PRPSAP1, PRR30, PRRC1, PRSS12, PRSS21, PRSS36, PRSS55, PRTFDC1, PSG8, PSMB11, PSMC3IP, PSMC6, PSME2, PSRC1, PTCD2, PTCD3, PTCHD3, PTGER3, PTGR1, PTH2R, PTK2, PTK6, PTPDC1, PTPN7, PTPRH, PTRHD1, PTTG2, PUM3, PUSL1, PVRIG, PWWP2B, PXDNL, PXMP4, PXYLP1, PYCR1, PYCR3, PYGM, PYHIN1, PYROXD2, PZP, QPCT, QRFPR, R3HCC1L, RAB18, RAB23, RAB25, RAB36, RAB40B, RAD21, RAD50, RAD52, RAD54L, RAD9B, RALGPS1, RANBP3, RAPSN, RASSF9, RBIS, RBKS, RBM11, RBM43, RBM44, RBM48, RCN3, RCVRN, RDH12, RDH8, RECQL4, RECQL5, REDIC1, REG3G, REM2, RERGL, RESP18, RETSAT, REXO5, RFC1, RFC2, RFK, RFX3, RGL3, RGL4, RGS12, RHBDD1, RHBDD3, RHNO1, RHOC, RHOF, RIPK4, RIPOR2, RIPOR3, RIPPLY3, RLN3, RMP64, RNASE2, RNASE9, RNF10, RNF135, RNF157, RNF167, RNF181, RNF186, RNF207, RNF32, RNF43, ROPN1L, RORC, ROS1, RP1L1, RPA2, RPAP1, RPGRIP1L, RPH3AL, RPL29, RPL3, RPLP0, RPS16, RPTN, RPUSD3, RPUSD4, RRAS, RRBP1, RRP8, RSPH10B, RUSF1, RWDD2B, RYR1, S100A4, S100Z, SAAL1, SACK1A, SACK1H, SAG, SAMD15, SAMD3, SAMD4A, SAMD9, SAMD9L, SANBR, SARDH, SAXO1, SAXO2, SAYSD1, SCARB2, SCCPDH, SCFD2, SCIN, SCN10A, SCN7A, SCN9A, SCO1, SCUBE2, SDR39U1, SDR42E1, SEC14L4, SEC14L5, SEC23IP, SELENOM, SELENOO, SEMA4F, SEMG2, SEPTIN9, SERAC1, SERINC4, SERPINA10, SERPINA12, SERPINA3, SERPINA9, SERPINB11, SERPINB9, SETBP1, SETD4, SETX, SFI1, SFTPB, SFXN2, SFXN3, SGSH, SGSM3, SH2D3A, SH2D4A, SH3TC1, SHC1, SHISAL2A, SHQ1, SI, SIGIRR, SIGLEC1, SIGLEC12, SIRT5, SLAMF1, SLAMF8, SLC10A2, SLC10A5, SLC12A3, SLC12A8, SLC13A1, SLC13A2, SLC17A8, SLC1A4, SLC22A1, SLC22A10, SLC22A11, SLC22A13, SLC22A14, SLC22A16, SLC22A2, SLC22A24, SLC22A25, SLC22A9, SLC24A5, SLC25A18, SLC25A21, SLC25A34, SLC26A1, SLC26A4, SLC26A5, SLC28A2, SLC28A3, SLC2A2, SLC35A5, SLC35H1, SLC37A2, SLC38A6, SLC39A12, SLC3A1, SLC45A2, SLC47A2, SLC4A10, SLC4A1AP, SLC4A9, SLC52A1, SLC52A3, SLC5A10, SLC5A2, SLC5A4, SLC5A6, SLC5A9, SLC66A2, SLC67A2, SLC6A13, SLC6A16, SLC6A18, SLC6A7, SLC75A1, SLC7A13, SLC9C1, SLCO4A1, SLFN13, SLFNL1, SMC4, SMG8, SMIM1, SMOC1, SMPD4, SMPDL3B, SMUG1, SMYD4, SNAPC1, SNRNP25, SNTG2, SNX14, SNX19, SOAT1, SOAT2, SON, SOS1, SP100, SPACDR, SPART, SPATA20, SPATA31A6, SPATA31D1, SPATA31E1, SPATA33, SPATA4, SPATS2, SPDL1, SPEM2, SPG11, SPHK2, SPIDR, SPIRE2, SPMAP2, SPNS3, SPO11, SPOCD1, SPR, SPSB2, SPTBN5, SPZ1, SRBD1, SRD5A3, SSH3, SSNA1, STAB1, STAB2, STAC, STAM2, STAP2, STARD4, STK11IP, STK31, STK33, STK36, STOML3, STX10, STYXL2, SUCO, SULT1C3, SUSD1, SVIP, SVOPL, SYDE2, SYNE1, SYNE2, SYNE4, SYNJ2, SYNM, SYTL2, TAAR2, TACR3, TADA1, TAF1A, TANGO2, TAS1R1, TAS2R3, TAS2R46, TAS2R8, TBATA, TBC1D8, TBPL2, TBX10, TCHH, TCHHL1, TCP11L1, TCTN1, TDRD10, TECTA, TEKT1, TEKT2, TEKTIP1, TEKTL1, TENT4A, TEP1, TEX14, TEX26, TEX35, TFEB, TG, TGM1, TGM2, TGM4, TGOLN2, THAP8, THNSL1, THPO, THUMPD1, THUMPD2, THUMPD3, TIGD4, TIGD6, TIMELESS, TIMM8B, TINAG, TJP3, TKTL2, TM4SF4, TMC1, TMC2, TMC3, TMC4, TMC7, TMC8, TMCO4, TMEM107, TMEM116, TMEM128, TMEM144, TMEM161B, TMEM171, TMEM175, TMEM177, TMEM209, TMEM216, TMEM231, TMEM234, TMEM273, TMEM54, TMEM59, TMEM63A, TMEM67, TMEM80, TMEM91, TMPRSS11D, TMPRSS15, TMPRSS3, TMPRSS4, TMPRSS5, TMPRSS7, TMT1B, TMTC4, TNFAIP6, TNFRSF10B, TNFRSF10C, TNFRSF13B, TNFSF10, TNFSF18, TNK1, TOGARAM2, TOM1L1, TOR1AIP1, TOR2A, TP53AIP1, TP53I3, TP53INP1, TPD52L3, TPH1, TPK1, TPSD1, TPT1, TPTE2, TRAPPC11, TREM1, TRH, TRIM17, TRIM29, TRIM4, TRIM45, TRIM59, TRIM60, TRIM61, TRIM62, TRIM63, TRIM72, TRIM9, TRIOBP, TRIT1, TRMT10B, TRMT2A, TRMT61B, TRNT1, TRPA1, TRPM1, TRPM2, TRPM4, TRPM5, TRPM8, TRPV2, TRPV3, TRPV4, TSGA13, TSHB, TSHR, TSLIG2, TSNAXIP1, TSPAN11, TSPEAR, TTC14, TTC21B, TTC23, TTC23L, TTC3, TTLL11, TTLL13, TTLL2, TTLL3, TTLL4, TTLL6, TTN, TTPA, TUBAL3, TUBD1, TUFT1, TULP3, TVP23C, TXNDC11, TXNDC15, TXNRD2, TYMP, UBAC2, UBASH3A, UBE2U, UBQLN3, UBR4, UBXN10, UBXN11, UCMA, UGT1A4, UGT2B4, ULBP3, ULK4, UMOD, UMODL1, UNC13D, UNC45A, UNC5CL, UNC93A, UNKL, UPB1, UPK2, UPP1, UQCC4, UQCRB, URB2, USH1C, USHBP1, USP29, USP4, USP45, USP8, UTS2, VEPH1, VILL, VIT, VKORC1, VNN2, VPS13B, VPS13C, VPS8, VWA2, VWA3B, VWA8, VWDE, WASHC2A, WASHC2C, WBP2NL, WDHD1, WDR17, WDR27, WDR31, WDR38, WDR43, WDR47, WDR49, WDR55, WDR5B, WDR64, WDR70, WDR73, WDR76, WDR81, WDR87, WDR90, WDSUB1, WFDC1, WFS1, WHAMM, WNK1, WNT10A, WRN, WWTR1, XAF1, XCR1, XIRP2, XRCC4, XYLB, YIPF1, ZACN, ZAN, ZBED8, ZBED8L, ZBP1, ZC2HC1C, ZC3H3, ZCCHC4, ZFAND4, ZFP62, ZFP69B, ZGRF1, ZMYM5, ZMYND10, ZMYND15, ZNF100, ZNF124, ZNF132, ZNF135, ZNF136, ZNF175, ZNF19, ZNF211, ZNF212, ZNF213, ZNF215, ZNF224, ZNF226, ZNF233, ZNF266, ZNF267, ZNF284, ZNF3, ZNF324, ZNF337, ZNF33A, ZNF345, ZNF347, ZNF396, ZNF419, ZNF429, ZNF433, ZNF44, ZNF442, ZNF467, ZNF474, ZNF491, ZNF500, ZNF514, ZNF528, ZNF540, ZNF543, ZNF544, ZNF546, ZNF548, ZNF549, ZNF552, ZNF555, ZNF558, ZNF559, ZNF560, ZNF563, ZNF576, ZNF577, ZNF582, ZNF585A, ZNF587, ZNF594, ZNF596, ZNF599, ZNF607, ZNF648, ZNF655, ZNF660, ZNF667, ZNF669, ZNF683, ZNF688, ZNF69, ZNF692, ZNF71, ZNF749, ZNF765, ZNF77, ZNF773, ZNF774, ZNF776, ZNF780A, ZNF780B, ZNF782, ZNF783, ZNF785, ZNF79, ZNF793, ZNF813, ZNF844, ZNF846, ZNF860, ZNF875, ZNF879, ZNF90, ZNRD2, ZP3, ZP4, ZRANB3, ZSCAN1, ZSCAN30, ZSWIM1, ZSWIM7
